Paper: PMC10233896
Source: Rummagene, which extracts columns of genes from supplementary tables. Genes are given as human symbols even where the study used another organism, and not in the table's order.

Column: fcad158_supplementary_data.docx-3-Gene_name
Caption: RNA (sgRNA) targeting the CHMP2B sequence near the site of the intron 5 mutation (**Supplementary Table 1**)  Click here for additional data file
Genes (7): CHMP2B, GAPDH, MAP2, NANOG, S100B, SLC1A2, SLC1A3
